Paper: PMC7034273
Gene lists read by software from the paper's tables and supplementary files (Rummagene). Names were converted to human gene symbols, whatever the organism studied; row order is not kept.

Column: NRR-15-988.nxml--Approved_symbol
Caption: **Table 1**  Collagen members of the collagen superfamily014SE DC, AO MEDS4AASLN.ATSDVWACOL29A1EBDCT,EBD1,EBR1C30rf7FECDEDM2COLL6.DFNA37DFNA13,DFNB53COL12A1LUNDBPAG2KNOEMID2
Genes (42): COL11A1 COL11A2 COL12A1 COL13A1 COL14A1 COL16A1 COL17A1 COL18A1 COL19A1 COL1A1 COL1A2 COL20A1 COL21A1 COL22A1 COL23A1 COL24A1 COL25A1 COL26A1 COL27A1 COL28A1 COL2A1 COL3A1 COL4A1 COL4A2 COL4A3 COL4A4 COL4A5 COL4A6 COL5A1 COL5A2 COL5A3 COL6A1 COL6A2 COL6A3 COL6A5 COL6A6 COL7A1 COL8A1 COL8A2 COL9A1 COL9A2 COL9A3

Column: NRR-15-988.nxml--Previous_symbols
Caption: **Table 1**  Collagen members of the collagen superfamily014SE DC, AO MEDS4AASLN.ATSDVWACOL29A1EBDCT,EBD1,EBR1C30rf7FECDEDM2COLL6.DFNA37DFNA13,DFNB53COL12A1LUNDBPAG2KNOEMID2
Genes (9): COL12A1 COL14A1 COL17A1 COL18A1 COL26A1 COL3A1 COL6A5 COL8A2 COL9A2
